Source: Rummagene, which extracts columns of genes from supplementary tables. Genes are given as human symbols even where the study used another organism, and not in the table's order.

Genes (6): SIRT1, SIRT2, SIRT3, SIRT5, SIRT6, SIRT7
Column: 467_2020_Article_4866.nxml--Sirtuin
Caption: There are 3 nuclear sirtuins (SIRT**1**)  Sirtuin expression, enzymatic activity, targets, and functionNuclear sirtuinsSIRT1SIRT6SIRT7Mitochondrial sirtuinsSIRT3SIRT5Cytoplasmic SirtuinsSIRT2

Paper: PMC7788193
